Gene lists read by software from the paper's tables and supplementary files (Rummagene). Names were converted to human gene symbols, whatever the organism studied; row order is not kept.

Genes (29): ADA, ARTN, AXIN1, CCL11, CCL19, CCL20, CCL23, CCL25, CCL28, CCL3, CCL4, CD244, CD40, CD5, CD6, CD8A, CDCP1, CSF1, CST5, CX3CL1, CXCL1, CXCL10, CXCL11, CXCL5, CXCL6, CXCL8, CXCL9, FGF19, NGF
Column: 13058_2024_1780_MOESM1_ESM.docx-1-Protein

Genes (21): GDNF, HGF, IFNG, IL10, IL10RA, IL10RB, IL12B, IL13, IL17A, IL17C, IL18, IL2, IL20RA, IL2RB, IL33, IL4, IL5, IL6, IL7, LIF, S100A12
Column: 13058_2024_1780_MOESM1_ESM.docx-1-Protein_1

Genes (28): CCL13, CCL2, CCL7, CCL8, CD274, DNER, KITLG, LIFR, LTA, MMP10, NRTN, NTF3, OSM, SIRT2, SLAMF1, STAMBP, SULT1A1, TGFA, TGFB1, TNF, TNFRSF11B, TNFRSF9, TNFSF10, TNFSF11, TNFSF12, TNFSF14, TSLP, VEGFA
Column: 13058_2024_1780_MOESM1_ESM.docx-1-Protein_2

Paper: PMC10845760
